Paper: PMC10746608 (part 32 of 37)
Source: Rummagene, which extracts columns of genes from supplementary tables. Genes are given as human symbols even where the study used another organism, and not in the table's order.

Column: 427_2023_709_MOESM3_ESM.xlsx-ChEA_analysis-Unnamed_12
Genes (219): ABAT, ACAD8, ACMSD, ACOT11, ACOT8, ACOX3, ACSF3, ADRB2, AKAP1, ALDH1L2, ANK1, ANKRD2, APEH, ARID1B, ATXN7L1, BAG5, BAZ1B, BRCA1, C8B, CACNA1C, CASP7, CD36, CD48, CD93, CDH1, CDH6, CDK5RAP1, CDKL3, CEP68, CHD7, CIB4, CLEC5A, CNGA2, COIL, COQ10B, CSPP1, CUX2, CXCL10, CYB5R1, DACT1, DBI, DLGAP1, DSCAM, EDC3, EDNRB, EEA1, EIF2S2, ENTPD1, EPHB4, ERBB4, ETV4, EVC2, FAM107B, FBXL22, FBXO10, FBXO28, FBXO31, FCHSD2, FGD6, FGF4, FGF5, FGF8, FGFBP3, FHL1, FOXD3, FOXI1, FRMD6, FSTL4, GALR1, GEMIN7, GLRA1, GNAT3, GNG10, GNG4, GNPTAB, GOLGA1, GPATCH8, GPR139, GPR174, GPRASP2, GPRC5A, GRIK2, HADH, HAS2, HEPACAM2, HERC2, HIPK2, HMMR, HPS5, HS6ST2, HSPD1, HSPE1, HTR4, IKZF1, IMMP2L, INPP4B, INPP5J, IPO4, IQCB1, ITGA2B, ITPR3, JMJD1C, JPH3, KDM6B, KDR, KIAA1549, KIF1C, KLF4, KLHDC4, KRIT1, KRT71, KYNU, LAMC2, LCLAT1, LIMD1, LRP1B, LYST, MAGOH, MAP3K4, MARK3, MARVELD3, MBP, MC1R, MC4R, MCHR2, METTL8, MORC1, MRPL11, MSI2, MT2A, MTRF1, MYLK3, NEK1, NFKBIZ, NID2, NIPBL, NOCT, NOL4, NPAS3, NR3C1, NR3C2, NRF1, NRG4, NTAN1, OMA1, OTOF, PAFAH2, PAX2, PCSK5, PDE4D, PDRG1, PITRM1, PLCE1, PLXNA4, POLI, PPM1D, PRKAG1, PRKAG3, PRKCZ, PRKG2, PRX, PSMB7, PSPH, RALY, RAPH1, RASGEF1B, RCSD1, RHPN1, RNPC3, ROBO1, RSPO2, RXFP2, SCPEP1, SEC63, SEMA6A, SENP5, SENP7, SGCD, SLC22A15, SLC39A8, SLC67A1, SLC6A1, SLC6A17, SMC4, SMG6, SMO, SMYD2, SNRPD1, SOX2, SOX6, SOX9, SPATA21, SPTAN1, SREBF1, STC2, STK10, STS, STXBP6, SUN3, TCTN3, TEKT3, TFCP2L1, THBS2, THUMPD1, TMEM182, TNKS2, TRPM1, TTC21B, TUBGCP5, TXN2, WDR17, WDR62, WDR90, WIPF2, XPO6, YWHAH, ZNF521, ZNF622, ZZEF1

Column: 427_2023_709_MOESM3_ESM.xlsx-ChEA_analysis-Unnamed_13
Genes (238): ABAT, ACMSD, ACOX2, ACSF3, ADAMTS13, ADAMTSL3, ADRB2, AKAP1, ALDH1L2, ANK1, ANKRD2, ANKRD50, APOBEC4, ATXN7L1, BMP15, BTAF1, C8B, CACNA1C, CAGE1, CASP7, CAST, CD36, CDH1, CDH6, CDK5RAP1, CEP68, CEP97, CETN3, CHD7, CLEC5A, CNGA2, COG6, COIL, COQ10B, COX4I2, CROCC, CSPP1, CUX2, CYB5R1, CYP27B1, DAPK1, DBI, DGAT1, DLGAP1, DLL3, DNAJB9, DOCK2, EDC3, EDNRB, EEA1, ENTPD1, EPHB4, ERBB4, ETV4, F9, FAM107B, FBXL22, FBXW10, FCHSD2, FGD6, FGF18, FGF4, FGF5, FGF8, FGFBP3, FOXD3, FSTL4, GNAT3, GNG10, GNG4, GNPTAB, GOLGA1, GPATCH8, GPR139, GPR174, GRIK2, GRIK3, HADH, HAS2, HEPH, HERC2, HS6ST2, HSPD1, HSPE1, HTR4, IKZF1, IMMP2L, INPP5J, IPO4, ITGBL1, JMJD1C, JPH3, JRKL, KCNK10, KDM6B, KDR, KIAA1549, KIF1C, KIT, KRIT1, KRT71, KYNU, LAMC2, LCLAT1, LIAS, LIMD1, LRIG3, LSM3, LYST, MAGOH, MAP3K4, MARK2, MARVELD3, MC4R, MCHR2, MED23, MKKS, MRPL11, MRPL52, MSI2, MT1F, MT2A, MTRF1, MYLK3, MYOF, NEK1, NFKBIZ, NID2, NINJ1, NIPBL, NOLC1, NOSTRIN, NPAS3, NPTX1, NR2F2, NR3C1, NR3C2, NRF1, NRG4, NUMB, OR4D6, OTOF, PAFAH2, PAX3, PCSK5, PDILT, PIK3C3, PLCE1, PLEKHM3, PLXNA4, POLI, PPM1D, PPP2CA, PRKAG1, PRKAG3, PRKG2, PROM1, PRX, PSMB7, PSTK, RABGAP1L, RALGAPA2, RAPH1, RASGEF1B, RCSD1, RELT, RHPN1, RNPC3, ROBO1, RSPO2, RXFP2, SCN9A, SCPEP1, SCRIB, SDAD1, SEC63, SEMA6A, SENP5, SENP7, SF3B1, SGCD, SH2D5, SH3GL2, SKA2, SKI, SLC22A13, SLC22A15, SLC25A38, SLC39A7, SLC39A8, SLC67A1, SLC6A1, SMC4, SMG6, SMYD2, SNRPD1, SOX2, SOX6, SOX9, SPATA21, SPATA7, SPTAN1, SREBF1, SRRM2, STAB1, STARD5, STARD6, STC2, STK10, STS, STXBP6, SYNJ2, TBC1D9, TCOF1, TCTN3, TEKT3, TFCP2L1, THBS2, THUMPD1, TLX3, TMEM182, TMEM242, TRA2B, TRIM16, TRPM1, TTC21B, TTC39A, TXN2, TYRP1, WASF3, WDR17, WDR90, WIPF3, WNK2, XPO6, YWHAH, ZNF236, ZZEF1

Column: 427_2023_709_MOESM3_ESM.xlsx-ChEA_analysis-Unnamed_14
Genes (237): ABCG1, ACOT11, ADAMTSL3, AKAP1, ALDH1L2, AMACR, ANK1, ANKDD1A, ANKRD2, ARHGAP26, ATXN7L1, BRCA1, C8B, CASP7, CAST, CAV2, CD36, CD93, CDH1, CDH6, CDK5RAP1, CDKL3, CEP68, CEP97, CHD7, CHMP4B, CIB4, CKB, CLEC5A, COG6, COIL, COQ10B, CPEB3, CSPP1, CYP27B1, DACT1, DBI, DCST1, DLGAP1, DNAJA1, DNAJB9, DSCAM, EDC3, EDNRB, EEA1, ELF2, ENTPD1, EPHB4, ERBB4, FABP5, FAM107B, FBXL22, FBXO31, FBXW11, FGF4, FGF5, FGF8, FGFBP3, FHL1, FOXD3, FRMD6, GNAT3, GNG10, GNG4, GNPTAB, GOLGA1, GPATCH8, GPR139, GPR174, GPRC5A, GRID1, GRIK2, HADH, HAS2, HEATR5B, HERC2, HIPK2, HPS5, HS6ST2, HSPA13, HSPD1, HTR4, IFT80, IGSF9B, IKZF1, IMMP2L, IPO4, IQCB1, ITGBL1, JAM3, JMJD1C, JPH3, KCNK10, KDM6B, KDR, KIAA1549, KIF1C, KIRREL2, KITLG, KLF4, KLHDC4, KRIT1, KYNU, LAMC2, LCLAT1, LIMD1, LRIG3, LRRC32, LYST, MAFK, MAGOH, MAP3K1, MARK2, MARK3, MBP, MC4R, MERTK, MKKS, MRPL11, MSI2, MT2A, MTRF1, MYLK3, MYOF, NCAPD3, NCOA6, NDUFB1, NEK1, NEK4, NFKBIZ, NINJ1, NIPA2, NIPBL, NOSTRIN, NPAS3, NPTX1, NR3C1, NR3C2, NRG4, NT5DC2, NUDT15, NUP54, OPCML, OPTC, PARP12, PCDHA1, PCSK5, PHLDB3, PJA2, PLAC1, PLCE1, PLXNA4, POLI, PPFIBP1, PPP2CA, PRICKLE4, PRKAG1, PRKAG3, PRKG2, PRMT3, PRX, PSMB7, PSPH, PTPN4, RALY, RASGEF1B, RBM11, RCSD1, RELT, RHPN1, RNASE6, RNF144B, ROBO1, RSPO2, RXFP2, SCN9A, SCPEP1, SDAD1, SEC63, SEMA6A, SENP5, SENP7, SF3B1, SGCD, SH2D5, SKA2, SKP1, SLC22A13, SLC22A15, SLC39A7, SLC39A8, SLC67A1, SLC6A1, SLC6A17, SMAD2, SMC4, SMG6, SMYD2, SNAP29, SNRPD1, SOCS4, SOX10, SOX2, SOX6, SOX9, SPATA21, SPATA7, SPINT1, SPTAN1, SRP72, SRRM2, STAB1, STARD5, STC2, STK10, STS, SUN3, SUSD3, TAOK1, TCOF1, TCTN1, TCTN3, TEKT3, THUMPD1, TMEM71, TNKS2, TRPM1, TTC21B, TTC39A, TXN2, UBE2B, VDAC1, WDR90, XPO6, ZNF521, ZNF555, ZNF622

Column: 427_2023_709_MOESM3_ESM.xlsx-ChEA_analysis-Unnamed_15
Genes (252): ABAT, ABCA5, ACAD8, ACOT11, ACOT13, ACOX3, ADAMTSL3, AKAP1, ALDH1L2, AMACR, ANKDD1A, ANKRD2, ANKRD50, APEH, APOBEC4, ARB2A, ATXN7L1, BARD1, BAZ1B, BMPR1B, BTAF1, C8B, CACNA1C, CASP7, CAST, CCDC38, CCDC82, CD36, CD93, CDH1, CDH6, CDK5RAP1, CDKL3, CDRT4, CEP68, CEP97, CKB, CLEC5A, CLK3, COG6, COIL, CPEB3, CSPP1, CTTN, CYP1A1, CYP27B1, DACT1, DAPK1, DCC, DCST1, DGAT1, DLGAP1, DLL3, DNAJA1, DUSP19, EDC3, EDN3, EDNRB, EEA1, ELF2, EMC2, ENKUR, ENTPD1, ENTPD7, EPHB4, EPS15, ERBB4, ETV4, FAM107B, FBXO31, FBXW10, FBXW11, FCHSD2, FGD6, FGF4, FGF5, FGF8, FGFBP3, FN3K, FOXD3, GALR1, GEMIN7, GNAT3, GNG10, GNPTAB, GOLGA1, GPATCH8, GPR139, GPR174, GPRASP2, GPRC5B, GRID1, GRIK2, GRIK3, HADH, HAS2, HEPH, HERC2, HS6ST2, HSD3B7, HSPD1, HTR4, IKZF1, IMMP2L, INPP4B, IQCB1, JMJD1C, JPH3, KCNK10, KDM6B, KDR, KIAA1549, KITLG, KRT71, KYNU, LAMC2, LATS2, LCLAT1, LIAS, LMF1, MAFK, MAGOH, MAP3K4, MARVELD3, MBP, MC2R, MC4R, MCHR2, MED23, METAP2, METTL8, MKKS, MORC1, MSI2, MT2A, MTRF1, MYLK3, NEK1, NFKBIZ, NID2, NIPBL, NKAIN2, NOCT, NOSTRIN, NPAS3, NR3C1, NR3C2, NRG4, NT5DC2, NUDT15, NUP133, OPCML, OTOF, PAFAH2, PAX2, PCDHA1, PCSK5, PDRG1, PITRM1, PLCE1, PLIN3, POLI, PPM1D, PRKAG3, PRKCZ, PRKG2, PRX, PSMB7, PSPH, PSTK, PTPN4, PUSL1, RABGAP1L, RALY, RASGEF1B, RCSD1, RELL1, RELT, RHBDD1, RHPN1, ROBO1, RSPO2, RXFP2, SCN9A, SCPEP1, SCRIB, SEC63, SEMA6A, SENP5, SENP7, SETMAR, SF3B1, SGCD, SH2D5, SH3GL2, SIAE, SKA2, SKI, SKP1, SLC22A15, SLC25A38, SLC39A7, SLC39A8, SLC67A1, SLC6A1, SMC4, SMG6, SMYD2, SNAP29, SNCG, SNRPD1, SOCS4, SOX10, SOX2, SOX6, SOX9, SPATA21, SPTAN1, SREBF1, SRP72, SRRM2, STAB1, STK10, STS, STX7, STXBP6, SYTL1, TAOK1, TAS2R1, TAS2R16, TAS2R3, TCTN1, TCTN3, TEKT3, TFCP2L1, THBS2, THUMPD1, TMEM182, TRIM16, TRPM1, TTC21B, TTC39A, TXN2, UVRAG, VRK1, WDR90, XPO6, YWHAH, ZFAT, ZFYVE19, ZNF521, ZPBP

Column: 427_2023_709_MOESM3_ESM.xlsx-ChEA_analysis-Unnamed_16
Genes (247): ABCA10, ACAD8, ACMSD, ADAMTSL3, AKAP1, ANK1, ANKDD1A, ANKRD2, ANKRD49, ANKRD50, ARB2A, ARHGAP26, ASAP1, ATXN7L1, BAG5, BARD1, BCAP31, BMP15, BRAF, C8B, CASP7, CAST, CCDC70, CD36, CDH1, CDH6, CDK5RAP1, CDKL3, CEP68, CEP97, CHMP4B, CLEC5A, COG6, COIL, CROCC, CRYM, CSPP1, CYB5R1, DACT1, DAPK1, DEFB119, DGAT1, DHDH, DLGAP1, DNAJA1, DNAJB9, DOCK2, DPEP3, DSCAM, DTD1, EDC3, EDN3, EDNRB, EEA1, EPHB4, ERBB4, EVC2, EYA1, FABP5, FAM107B, FANCA, FBXL22, FBXW10, FBXW11, FCRL4, FGD6, FGF5, FGF8, FGFBP3, FOXD3, GLRA1, GNAT3, GNG10, GNG4, GNPTAB, GOLGA1, GPATCH8, GPR139, GPR174, GPRC5A, GPRIN2, GRID1, GRIK2, HADH, HAS2, HEATR5B, HEPH, HERC2, HIPK2, HS6ST2, HSPD1, HSPE1, HTR4, IKZF1, IMMP2L, INPP4B, INPP5J, IPO4, IQCB1, ITGA9, JAM3, JMJD1C, JPH3, KCNK10, KDM6B, KDR, KIAA1549, KIF22, KIRREL2, KLHDC4, KRIT1, KRT71, KYNU, LAP3, LATS2, LRRC32, LYST, MAFK, MAGOH, MAP3K1, MAP3K4, MARK2, MARK3, MATN2, MBP, MC4R, METTL8, MITF, MMP16, MRPL11, MSI2, MTRF1, MYBPC1, MYLK3, NEK1, NFKBIZ, NID2, NINJ1, NIPBL, NOSTRIN, NR2F2, NR3C1, NR3C2, NT5DC2, NUDT15, NUP133, NUP54, OLIG1, PAX3, PCSK5, PDE4DIP, PDE7B, PDRG1, PJA2, PLCE1, POLI, PPFIBP1, PPM1D, PRKAG3, PRKCZ, PRKG2, PROM1, PRR11, PRX, PSMB7, PSPH, PSTK, PUSL1, RABL3, RALGAPA2, RALY, RASGEF1B, RBP5, RCSD1, ROBO1, RSPO2, SCN9A, SCPEP1, SCRIB, SEC63, SEMA6A, SENP5, SENP7, SETMAR, SF3B1, SGCD, SH2D5, SH3GL2, SIAE, SKI, SLC22A13, SLC22A15, SLC25A38, SLC39A7, SLC39A8, SLC67A1, SLC6A1, SLC6A17, SMAD2, SMG6, SMO, SMYD2, SNAP29, SNCG, SNRPD1, SOCS4, SOX2, SOX6, SOX9, SPATA21, SPTAN1, SREBF1, SRRM2, STAB1, STARD5, STARD6, STC2, STK10, STXBP6, SUSD3, SYTL1, TAS2R1, TAS2R3, TBC1D9, TCOF1, TCTN1, TCTN3, TEKT3, TEX14, TFCP2L1, TMEM114, TOE1, TRIM59, TRMT61A, TRPM1, TTC21B, TXN2, UBXN10, USP45, UVRAG, WASF3, WDR17, WDR90, XPO6, YWHAH, ZFAT, ZNF555

Column: 427_2023_709_MOESM3_ESM.xlsx-ChEA_analysis-Unnamed_17
Genes (240): ABCG1, ACAD8, ACOT11, ACOT8, ACTA1, ADAM2, ADAMTSL3, ALDH1L2, AMACR, ANK1, ANKDD1A, ANKRD2, ANKRD49, ANKRD50, APOBEC4, ARID1B, ASTN2, ATXN7L1, BAG5, BARD1, BMPR1B, C8B, CASP7, CAST, CCDC38, CD36, CD93, CDH1, CDH6, CDK5RAP1, CDKL3, CEP68, CKM, COA5, COBL, COG6, COIL, CPEB3, CRH, CSPP1, CYB5R1, CYP27B1, DACT1, DAPK1, DCC, DCST1, DLGAP1, DNAJB9, DSCAM, DTD1, ECHDC1, EDC3, EDN3, EEA1, ENKUR, ENTPD1, ENTPD7, EPHB4, ERBB4, EYA1, FAM107B, FBXO31, FBXW11, FGF5, FGF8, FGFBP3, FOXD3, GAK, GALR1, GDNF, GEMIN7, GLRA1, GNAT3, GNG10, GNG4, GNPTAB, GOLGA1, GPATCH8, GPR139, GPR174, GPRC5A, GRID1, HADH, HAS2, HERC2, HPS5, HS6ST2, HSPD1, HTR4, IFT80, IGF1, IKZF1, IMMP2L, IPO4, IQCB1, JAM3, JPH3, KCNK10, KDM6B, KDR, KIAA1549, KIF1C, KIRREL2, KIT, KLF4, KLHDC4, KYNU, LAP3, LATS2, LIMD1, LRIG3, LRRC32, LYST, MAGOH, MAP3K1, MAP3K4, MARK2, MBP, MERTK, METTL8, MFAP3, MITF, MKKS, MMP16, MOB4, MORC1, MRPL11, MSRB3, MTRF1, MYOF, NCOA6, NEK1, NFKBIZ, NIPBL, NPTX1, NR3C1, NR3C2, NUDT15, NUP133, OLIG1, OPCML, OPTC, OR10K1, OR2B11, OR9A4, PCSK5, PDE4D, PDILT, PDXDC1, PIK3C3, PITRM1, PJA2, PLAC1, PLCE1, PLEKHM3, PLXNA4, POLI, PPARD, PRKAG3, PRX, PSPH, PSTK, PTPN4, RABGAP1L, RALGAPA2, RASGEF1B, RCSD1, RFTN2, ROBO1, RSPO2, RXFP2, SCN9A, SCPEP1, SCRIB, SEC63, SEMA6A, SENP5, SENP7, SETBP1, SETMAR, SF3B1, SGCD, SH2D5, SH3GL2, SLC22A13, SLC22A15, SLC25A38, SLC39A7, SLC39A8, SLC67A1, SLC6A17, SMAD2, SMG6, SMYD2, SNAP29, SNRPD1, SOX10, SOX2, SOX6, SOX9, SPATA21, SPTAN1, SREBF1, SRP72, SRRM2, STAB1, STARD5, STARD6, STC2, STK10, STK11IP, STS, STX7, STXBP6, SUN3, SUSD3, SYTL1, TAS2R1, TBXAS1, TCOF1, TCTN1, TCTN3, TEKT3, TMEM182, TP53BP1, TRA2B, TXN2, UBE2B, URB2, USP45, UVRAG, VRK1, VWDE, WDR90, WNK2, XPO6, YWHAH, ZFAT, ZNF286A, ZNF521

Column: 427_2023_709_MOESM3_ESM.xlsx-ChEA_analysis-Unnamed_18
Genes (256): ABCA5, ABCG1, ACAD8, ACOT11, ACOT8, ACOX2, ACOX3, ADAMTSL3, ALDH16A1, ALDH1L2, ANK1, ANKDD1A, ANKRD2, ANKRD49, ANKS4B, ARHGAP26, ARID1B, ATXN7L1, BARD1, BAZ1B, BCAP31, CASP7, CAST, CAV1, CCDC38, CD36, CD93, CDH1, CDH6, CDK5RAP1, CDKL3, CDRT4, CEP68, CEP97, CHMP4B, CLEC5A, CNGA2, COBL, COG6, COL22A1, COMMD1, COQ10B, CSPP1, CTTN, CUX2, CYP26C1, DACT1, DAPK1, DCC, DEFB119, DGAT1, DLGAP1, DNAJB9, DNTTIP2, DSCAM, ECHDC1, EDC3, EDN3, EDNRB, EEA1, EIF2S2, ENTPD1, ENTPD7, EPHB4, ERBB4, ETV4, EYA1, FABP5, FAM107B, FANCA, FBXO10, FBXW10, FBXW11, FCHSD2, FCRL4, FGD6, FGF4, FGF5, FGF8, FGFBP3, FN3K, FOXD3, FRMD6, FRMD7, GAPDHS, GNAT3, GNG4, GNPTAB, GOLGA1, GPATCH8, GPR139, GPR174, GPRC5A, GRID1, HADH, HEPH, HERC2, HS3ST4, HS6ST2, HSPD1, IMMP2L, INPP4B, IQCB1, ITGA9, ITGBL1, JAM3, JPH3, KCNK10, KDM6B, KDR, KIAA1549, KIF1C, KIRREL2, KITLG, KLHDC4, KRIT1, KRT71, KYNU, LATS2, LMF1, LRIG3, MAGOH, MAP3K4, MARK3, MARVELD3, MBP, MC2R, MC4R, MCF2, MED23, METAP2, MIF4GD, MITF, MKKS, MORC1, MSI2, MT2A, MTRF1, MYLK3, MYO9A, MYOF, NCOA6, NEK1, NFKBIZ, NID2, NINJ1, NIPBL, NOL4, NPTX1, NR3C1, NR3C2, NRG2, NRG4, NT5DC2, NUDT15, NUMB, NUP133, NUP54, OLIG1, OPCML, OPTC, OR4D6, OTOF, PAFAH2, PAX2, PDE4D, PDE4DIP, PIK3C3, PITRM1, PLCE1, PLEKHH1, POLI, PPARD, PPP2CA, PRKAG3, PRKCZ, PRKG2, PRMT3, PRR11, PRX, PSPH, PSTK, RABGAP1L, RABL3, RALGAPA2, RALY, RASGEF1B, RCSD1, RHPN1, RNASE6, RNF103, RSL1D1, RSPO2, RXFP2, SCN9A, SCPEP1, SCRIB, SEC24A, SEC63, SEMA6A, SENP5, SENP7, SERINC3, SETMAR, SF3B1, SH2D5, SH3GL2, SKA2, SKI, SLC22A13, SLC22A15, SLC39A7, SLC39A8, SLC5A1, SLC6A17, SNAP29, SNRPD1, SOX2, SOX6, SOX9, SPATA19, SPATA21, SPATA7, SPINT1, SPTAN1, SREBF1, SRRM2, STAB1, STARD5, STARD6, STK10, SUN3, SURF2, SYNJ2, TAS2R1, TAS2R16, TBC1D9, TCOF1, TCTN1, TEKT3, TNKS2, TTC21B, TXN2, TXNRD2, UBE2B, UVRAG, VDAC1, VRK1, VWDE, WDR90, XPO6, YWHAH, ZFAT, ZFYVE19, ZNF516, ZNF622

Column: 427_2023_709_MOESM3_ESM.xlsx-ChEA_analysis-Unnamed_19
Genes (262): ABCA5, ACAD8, ACOT11, ACOT13, ACOT8, ADAMTS13, ADAMTSL3, AKAP1, ALDH16A1, ANK1, ANKRD2, ANKRD49, ANKRD50, APOBEC4, ARID1B, ARID3B, ASTN1, ASTN2, ATXN7L1, BARD1, BAZ1B, BCAP31, CADM2, CASP7, CAST, CBX2, CCDC38, CD36, CD93, CDH1, CDH6, CDK5RAP1, CDKL3, CENPM, CEP68, CEP97, CERS3, CHMP4B, CLEC5A, COA5, COBL, COG6, COIL, COMMD1, COQ10B, CRYM, CSPP1, CTTN, CUX2, CYP1A1, DACT1, DAPK1, DCC, DGAT1, DHDH, DLGAP1, DNTTIP2, DSCAM, EDC3, EDN3, EEA1, ENKUR, ENTPD1, ENTPD7, EPHB4, EPS15, ERBB4, ETV4, EYA1, FABP5, FAM107B, FBXO10, FBXW10, FBXW11, FCHSD2, FER, FGF13, FGF5, FGF8, FGFBP3, FOXD3, FRMD6, GAK, GALR1, GNAT3, GNG10, GNPTAB, GOLGA1, GPATCH8, GPR139, GPRASP2, GPRC5B, GPRIN2, GRID1, HADH, HAS2, HEPH, HS6ST2, HSD3B7, HSPE1, IFT80, IFT81, IKZF1, IMMP2L, INPP4B, IQCB1, JPH3, KCNK10, KDM6B, KDR, KIAA1549, KIF27, KIRREL2, KLF4, KLHDC4, KRIT1, KRT71, KYNU, LATS2, LRIG3, LRRN3, LSM3, LYST, MAGOH, MAP3K4, MARK2, MARVELD3, MBD2, MBP, MC4R, MGAM, MIER3, MITF, MKKS, MTRF1, MYBPC1, MYLK3, MYOF, NCOA6, NEK1, NFAM1, NFKBIZ, NIPBL, NKAIN2, NOSTRIN, NR3C2, NRG2, NUDT15, NUMB, NUP133, OLIG1, OPTC, OR4D6, PAX2, PAX3, PCDHA1, PCSK5, PDE4D, PDE4DIP, PDILT, PJA2, PLCE1, PLEKHH1, PLEKHM3, PLIN3, PLXNA4, PML, POLI, POLR1E, PPP2CA, PRKAG3, PRKCZ, PRKG2, PRMT3, PROM1, PRR11, PRX, PSPH, PSTK, RALGAPA2, RALY, RASGEF1B, RELL1, RFTN2, RHBDD1, RHPN1, RNASE6, RNF144B, ROBO1, RSPO2, SCN9A, SCPEP1, SCRIB, SDK2, SEC63, SEMA6A, SENP5, SENP7, SETBP1, SETMAR, SGCD, SH2D5, SH3GL2, SIAE, SLC22A15, SLC25A38, SLC39A7, SLC39A8, SLC67A1, SLC6A17, SMAD2, SMG6, SMO, SMYD2, SNAP29, SNCG, SNRPD1, SOX6, SOX9, SPATA21, SPHKAP, SPMAP2L, SPTAN1, SREBF1, SRRM2, STAB1, STARD5, STARD6, STC2, STK10, STK11IP, STX7, STXBP6, SUSD3, SYTL1, TAS2R1, TBC1D9, TBXAS1, TCOF1, TCTN1, TCTN3, TEKT3, TH, TMEM132D, TMEM71, TNKS2, TRA2B, TRPM1, TSTD2, TTC21B, TXN2, TXNRD2, URB2, VRK1, VWDE, WDR90, XCR1, XPO6, YWHAH, ZNF516, ZNF521, ZPBP

Column: 427_2023_709_MOESM3_ESM.xlsx-ChEA_analysis-Unnamed_20
Genes (253): ABCA10, ABCG2, ACOT11, ACOT13, ACOT8, ACOX2, ACOX3, ADAM2, ANK1, ANKDD1A, ANKRD2, ANKRD49, ANKRD50, APOBEC4, ARB2A, ARID1B, ART3, ASTN2, ATXN7L1, BAG5, BARD1, BAZ1B, CADM2, CAST, CAV1, CCDC38, CCDC70, CD27, CD36, CD48, CD93, CDH1, CDK5RAP1, CDKL3, CELA1, CEP68, CEP97, CHMP4B, CKB, CNGA2, COBL, COG6, COIL, CSPP1, CTTN, CYP26C1, DACT1, DAPK1, DCC, DGAT1, DHDH, DLGAP1, DLL3, DNAJB9, DNTTIP2, DPEP3, DSCAM, ECHDC1, EDC3, EDN3, EDNRB, EEA1, ENKUR, ENTPD1, ENTPD7, EPHB4, EPS15, ERBB4, ETV4, EVC2, EYA1, FAM107B, FBXO31, FBXW10, FBXW11, FCRL4, FGA, FGD6, FGF5, FGFBP3, FOXD3, FRMD6, GABRA5, GDNF, GGT6, GGT7, GNAT3, GNG4, GNPTAB, GOLGA1, GPR139, GPRC5A, GPRC5B, GPRIN2, GRIA1, GRID1, HADH, HAS2, HEATR5B, HECA, HEPH, HMGA2, HSD3B7, IFT81, IMMP2L, INPP4B, IQCB1, JPH3, KCNK10, KDM6B, KDR, KIF22, KIF27, KIRREL2, KRIT1, KRT71, KYNU, LAP3, LATS2, LRIG3, LSM3, MAGOH, MAP3K4, MAP7D2, MARK2, MARK3, MATN2, MBD2, MBP, MC4R, METTL8, MIER3, MITF, MKKS, MYO15A, MYOF, NCAPD3, NCOA6, NEK1, NFAM1, NFKBIZ, NINJ1, NIPA2, NIPBL, NOL4, NPTX1, NR3C2, NT5DC2, NUDT15, NUP133, NUP54, OLIG1, OPCML, OPTC, OR2B11, OR4D6, PAX3, PCDH18, PDE4D, PDILT, PEX7, PHLDB3, PITRM1, PJA2, PLA2G2E, PLAC1, PLCE1, PLXNA4, POLI, PRKG2, PRMT3, PROM1, PSPH, PSTK, PTPN4, RAB3GAP1, RABGAP1L, RABL3, RALGAPA2, RALY, RASGEF1B, RELT, RNASE6, RSPO2, SAE1, SCN9A, SCPEP1, SCRIB, SEC63, SEMA6A, SENP5, SENP7, SERINC3, SETBP1, SETMAR, SF3B1, SGCD, SH2D5, SH3GL2, SKI, SLC22A15, SLC39A8, SLC67A1, SLC6A17, SMG6, SMYD2, SNAP29, SNRPD1, SOCS4, SOX10, SOX6, SOX9, SPINT1, SPTAN1, SREBF1, SRP72, SRRM2, STARD5, STARD6, STC2, STK10, STK11IP, STXBP6, SUN3, SYNJ2, SYTL1, TAS2R16, TAS2R3, TBC1D9, TCTN3, TEKT3, TEX14, TH, THUMPD1, TMEM132D, TOE1, TTC39A, TXN2, TYK2, UBE2B, UNC93A, URB2, USP45, UVRAG, VDAC1, VRK1, WASF3, WDR90, WNK2, XPO6, YWHAH, ZNF521, ZNF679

Column: 427_2023_709_MOESM3_ESM.xlsx-ChEA_analysis-Unnamed_21
Genes (259): ABCG2, ACAD8, ACOT11, ACOT8, ACOX2, ACSF3, ACTA1, ADAMTSL3, ALDH18A1, AMACR, ANK1, ANKDD1A, ANKRD2, ANKRD49, ANKRD50, ANKS4B, APOBEC4, ARID1B, ATXN7L1, BAZ1B, BCAP31, CAST, CBX2, CCDC38, CD36, CD93, CDH1, CDK5RAP1, CDKL3, CDRT4, CEP68, CEP97, CERS3, CKB, CLK3, CNTN6, COBL, COIL, COL6A3, COL9A3, COQ10B, CROCC, CSPP1, CTTN, CYP26C1, DACT1, DAPK1, DGAT1, DLGAP1, DNAJB9, DNTTIP2, DOCK2, DSCAM, EDC3, EDN3, EEA1, EHBP1L1, ELF2, ENKUR, ENTPD1, EPHB4, EPS15, ERBB4, ETV4, FANCA, FANCB, FBXO10, FBXO31, FBXW10, FBXW11, FCHSD2, FCRL4, FGF5, FGF8, FGFBP3, FOXD3, FRMD6, FRMD7, GAK, GAPDHS, GDNF, GEMIN7, GGT6, GNAT3, GNG4, GNPTAB, GOLGA1, GP2, GPATCH8, GPR139, GPR15, GPRASP2, GPRC5A, GPRC5B, GRHL3, GRIA2, GRID1, HADH, HECA, HERC2, HSPE1, IGSF3, IMMP2L, INPP4B, IQCB1, ITGA9, JPH3, KCNK10, KDM6B, KDR, KIF27, KIRREL2, KLHDC4, KRT71, KYNU, LATS2, LRIG3, MAGOH, MAP3K1, MAP3K4, MARK2, MBP, MC4R, MCF2, MERTK, METTL8, MFAP3, MIF4GD, MITF, MKKS, MMP16, MOB4, MORC1, MRPL52, MT2A, MTRF1, MYBPC1, MYOF, NCAPD3, NCOA6, NEK1, NEK4, NFAM1, NFKBIZ, NINJ1, NIPA2, NKAIN2, NOTCH2, NPTX1, NR2F2, NR3C2, NRG2, NUDT15, NUMB, NUP133, OLIG1, OR2B11, OR4D6, PAX2, PAX3, PDE4D, PDE5A, PDILT, PDRG1, PEX7, PJA2, PLCE1, POLI, PRKG2, PRMT3, PROM1, PRX, PSPH, PSTK, PTPN4, RALGAPA2, RANBP17, RASGEF1B, RBM11, RCSD1, RELL1, RELT, RNASE6, ROBO1, RSPO2, SCN9A, SCRIB, SEC63, SEMA6A, SENP5, SENP7, SERINC3, SETBP1, SETMAR, SF3B1, SGCD, SH2D5, SH3GL2, SKP1, SLC22A15, SLC39A7, SLC39A8, SLC67A1, SLC6A17, SMAD2, SMO, SMYD2, SNAP29, SNCG, SNRPD1, SOX10, SOX6, SOX9, SPATA21, SPHKAP, SPTAN1, SREBF1, SRRM2, STARD5, STC2, STK10, STK11IP, STS, STX7, SUN3, SYTL1, TAS2R1, TAS2R16, TBC1D9, TCTN1, TCTN3, TEKT3, TEX14, TMEM132D, TNFRSF9, TRA2B, TRDN, TRMT61A, TSTD2, TXN2, TXNRD2, TYK2, URB2, USP45, VDAC1, VRK1, WASF3, WDR17, WDR90, WNK2, XCR1, YWHAH, ZFYVE19, ZNF236, ZNF436, ZNF521, ZNF622, ZP2, ZPBP

Column: 427_2023_709_MOESM3_ESM.xlsx-ChEA_analysis-Unnamed_22
Genes (262): ABCA5, ABCB10, ABCG1, ABCG2, ACAD8, ACOT11, ACOT13, ACOT8, ACOX2, ACOX3, ADAM2, ANK1, ANKDD1A, ANKRD2, ANKRD49, ANKRD50, APOBEC4, ARID1B, ARID3B, ATXN7L1, BAZ1B, CAGE1, CAST, CAV1, CAV2, CCDC38, CD36, CD93, CDH1, CDH6, CDK5RAP1, CDKL3, CENPE, CEP68, CEP97, CHMP4B, CKB, CNGA2, COBL, COG6, COMMD1, COQ10B, CPEB3, CRH, CRYM, CSPP1, CYP26C1, DACT1, DAPK1, DDC, DEFB119, DGAT1, DHDH, DLGAP1, DLL3, DNAJB9, DNTTIP2, DOCK2, DSCAM, ECHDC1, EDN3, EDNRB, EEA1, EHBP1L1, EIF2S2, ELF2, ENKUR, ENTPD1, ENTPD7, EPHB4, EPS15, ETV4, EYA1, FAM107B, FANCA, FANCB, FBXO10, FBXO31, FBXW10, FBXW11, FCHSD2, FCRL4, FER, FGF8, FGFBP3, FOXD3, FRMD6, GALR1, GAPDHS, GCNT7, GEMIN7, GNAT3, GNPTAB, GOLGA1, GP2, GPR139, GPRIN2, GRHL3, GRIA1, GRID1, HADH, HAS2, HECA, HPS5, IFT80, IFT81, IGF2, IGSF3, INPP4B, IQCB1, ITGA9, JAM3, JPH3, KCNK10, KDM3A, KDM6B, KDR, KIF1C, KIF22, KIRREL2, KIT, KRT71, KYNU, LATS2, LINGO2, LRIG3, LRRN3, LTF, MAGOH, MAP3K4, MARK2, MARK3, MBP, MCF2, MED23, METTL8, MIF4GD, MIIP, MITF, MKKS, MMP16, MOB4, MORC1, MRPL52, MSRB3, MT1F, MTRF1, MYOF, NCOA6, NEK1, NEK4, NFAM1, NFKBIZ, NINJ1, NIPA2, NIPBL, NPTX1, NR2F2, NR3C1, NUDT15, NUMB, NUP133, OLIG1, OPCML, OPTC, OR4D6, PAFAH2, PAX2, PAX3, PDE4D, PDE4DIP, PDE7B, PDRG1, PDXDC1, PJA2, PLCE1, PLEKHH1, PLIN3, PLXNA4, POLI, PPARD, PRKG2, PRMT3, PSPH, PSTK, RAB3GAP1, RABGAP1L, RALGAPA2, RASGEF1B, RELL1, RELT, RNASE6, RNF144B, RSPO2, SAE1, SCN9A, SCRIB, SEC24A, SEC63, SEMA6A, SENP5, SETBP1, SETMAR, SGCD, SH2D5, SH3GL2, SKP1, SLC22A15, SLC25A38, SLC35D1, SLC39A7, SLC39A8, SLC5A4, SLC67A1, SLC6A17, SMAD2, SMO, SMYD2, SNAP29, SOCS4, SOX10, SOX2, SOX6, SOX9, SPATA19, SPINT1, SPMAP2L, SPTAN1, SREBF1, SRRM2, STARD5, STARD6, STK10, STX7, STXBP6, SUN3, SYNJ2, SYTL1, TAS2R1, TAS2R3, TBC1D9, TCTN1, TEX14, TPH1, TRA2B, TRPM1, TSTD2, TVP23C, TXNRD2, TYK2, URB2, USP45, UVRAG, VDAC1, VRK1, XCR1, XPO6, YWHAH, ZMYND10, ZNF236, ZNF436, ZZEF1

Column: 427_2023_709_MOESM3_ESM.xlsx-ChEA_analysis-Unnamed_23
Genes (256): ABCG2, ACAD8, ACOT11, ACOT8, ACOX2, ACSF3, ACSS2, ACTA1, ADAMTS13, ADAMTSL3, ALDH18A1, ANK1, ANKDD1A, ANKRD2, ANKRD49, ANKRD50, APOBEC4, ARHGAP26, ARID1B, ARID3B, ART3, ASTN2, ATXN7L1, BAZ1B, BPI, BRAF, CASP7, CAST, CAV1, CAV2, CCDC38, CD36, CD48, CD93, CDH1, CDK5RAP1, CDKL3, CENPE, CEP68, CEP97, CHMP4B, CLK3, COBL, COG6, COL22A1, COL6A3, COMMD1, COQ10B, CPEB3, CRH, CSPP1, CTTN, CYP26A1, CYP26C1, DACT1, DAPK1, DDC, DGAT1, DHDH, DLGAP1, DNTTIP2, DPEP3, DSCAM, DTD1, EDN3, EDNRB, EHBP1L1, EIF2S2, ELF2, ENTPD1, ENTPD7, EPHB4, ETV4, EYA1, FAM114A2, FBXO10, FBXW11, FCHSD2, FCRL4, FER, FGA, FGF5, FGFBP3, FOXD3, FRMD6, GAK, GAPDHS, GGT6, GNPTAB, GOLGA1, GPR139, GPRC5A, GPRC5B, GPRIN2, GRID1, HADH, HMGA2, HSD3B7, HSPE1, IFT80, IGF2, IGSF3, IMMP2L, INPP4B, ITGBL1, ITPR3, KCNK10, KDM3A, KDM6B, KDR, KIF22, KIRREL2, KLHDC4, KRT71, KYNU, LAP3, LATS2, LRIG3, LRRN3, LTF, MAGOH, MAP3K1, MAP3K4, MAP7D2, MARK3, MATN2, METTL8, MFAP3, MIF4GD, MITF, MKKS, MRPL52, MYO9A, MYOF, NCOA6, NEK1, NFAM1, NFKBIZ, NIPA2, NOTCH2, NR2F2, NRG2, NUP133, NXPE3, OLIG1, OPCML, OPTC, OR10K1, OR2B11, OR4D6, PAX2, PAX3, PDE4D, PDE4DIP, PDRG1, PDXDC1, PEX7, PIK3C3, PJA2, PLCE1, PLEKHH1, PLEKHM3, PLIN3, PLXNA4, POLI, POLR1E, PPARD, PPFIBP1, PRKG2, PROM1, PRR11, PRX, PSPH, PSTK, RAB3GAP1, RABGAP1L, RALGAPA2, RASGEF1B, RBP5, REEP1, RELL1, RHBDD1, RNASE6, RNF144B, ROBO1, RSPO2, SAE1, SCN9A, SCRIB, SDK2, SEC63, SEMA6A, SENP5, SENP7, SETBP1, SETMAR, SF3B1, SH2D5, SH3GL2, SHC4, SIAE, SKP1, SLC39A7, SLC39A8, SLC41A2, SLC67A1, SLC6A17, SLC9A6, SMC4, SMO, SMYD2, SNRPD1, SOCS4, SOX6, SOX9, SREBF1, SRRM2, STARD5, STARD6, STC2, STK11IP, STX7, STXBP6, SYNJ2, SYTL1, TAS2R3, TBC1D9, TCTN1, TEKT3, TEX14, TLX3, TRAPPC8, TRDN, TRIM16, TRIM59, TRMT61A, TYK2, UBE2B, UNC93A, URB2, USP45, UVRAG, VDAC1, VRK1, WASF3, WDR90, XCR1, XPO6, YWHAH, ZFAT, ZFYVE19, ZMYND10, ZNF236, ZNF516, ZP2, ZPBP

Column: 427_2023_709_MOESM3_ESM.xlsx-ChEA_analysis-Unnamed_24
Genes (273): ABCA10, ABCA5, ABCB10, ACAD8, ACOT11, ACOT13, ACOT8, ACOX3, ACSF3, ACSS2, ACTA1, ALDH16A1, ALDH18A1, AMACR, ANK1, ANKDD1A, ANKRD2, ANKRD49, APOBEC4, ARID1B, ARID3B, ASTN1, ASTN2, ATXN7L1, BAZ1B, BRAF, CACNA1D, CADM2, CAGE1, CALCB, CAST, CCDC38, CCDC82, CD36, CD48, CD93, CDK5RAP1, CDKL3, CELA1, CENPE, CEP68, CEP97, CHMP4B, CLEC5A, CNGA2, COBL, COG6, COL22A1, COL6A3, COMMD1, COQ10B, CSPP1, CTTN, CUL1, CYP26A1, CYP26C1, DACT1, DAPK1, DCC, DGAT1, DLGAP1, DMRT3, DNAJA1, DNAJB9, DNTTIP2, DPEP3, DSCAM, ECHDC1, EDC3, EDN3, EHBP1L1, ELF2, ENKUR, ENTPD1, ENTPD7, EPHB4, EPS15, ETV4, EVC2, EYA1, FABP5, FAM107B, FANCA, FAT4, FBXO10, FBXO31, FBXW10, FBXW11, FCHSD2, FGA, FGFBP3, FOXD3, FRMD6, FRMD7, GABRA5, GAPDHS, GNPTAB, GPR139, GPRASP2, GPRC5A, GPRIN2, GRHL3, GRIA1, GRIA2, GRID1, HADH, HAS2, HEATR5B, HMGA2, HSD3B7, HSPE1, IFT80, IFT81, IGSF3, INHBC, INPP4B, IQCB1, ITGBL1, ITPR3, KCNK10, KDM3A, KDM6B, KIF1C, KIF22, KIRREL2, KIT, KLF4, KYNU, LAP3, LATS2, LRP1B, LRRN3, LSM3, MAFK, MAGOH, MAOA, MAP3K1, MAP3K4, MARK2, MARK3, MATN2, MBD2, MC1R, MC4R, MED23, METTL22, METTL8, MGAM, MIF4GD, MITF, MKKS, MORC1, MRPL52, MYBPC1, MYOF, NCOA6, NEK1, NFAM1, NFKBIZ, NINJ1, NIPA2, NOCT, NOTCH2, NRG2, NUDT15, NUMB, NUP133, OLIG1, OPTC, OR9A4, PARVG, PAX2, PAX3, PDE4D, PDE4DIP, PDE5A, PDRG1, PDXDC1, PEX7, PHLDB3, PJA2, PLA2G2E, PLAC8L1, PLCE1, PLIN3, PML, POLR1E, PPARD, PPFIBP1, PRKG2, PRMT3, PRX, PSPH, PSTK, PTPN4, RAB3GAP1, RABGAP1L, RALGAPA2, RASGEF1B, RELL1, RELT, RNF144B, RSPO2, SCN9A, SCRIB, SEC63, SEMA6A, SETBP1, SETMAR, SF3B1, SH2D5, SH3GL2, SHC4, SIAE, SKP1, SLC22A15, SLC39A7, SLC39A8, SLC5A1, SLC6A17, SMO, SMYD2, SNAP29, SOCS4, SOX10, SOX6, SOX9, SPINT1, SPTAN1, SPTBN5, SREBF1, SRRM2, STARD5, STARD6, STK11IP, STX7, STXBP6, SURF2, SYTL1, TAS2R1, TAS2R16, TBC1D9, TBXAS1, TCTN1, TCTN3, TEKT3, TEX14, TMEM132D, TNFRSF9, TOE1, TP53BP1, TRDN, TRIM16, TRIM59, TRPM1, TSTD2, TVP23B, TXNRD2, TYK2, URB2, USP45, VRK1, VWDE, WDR90, XPO6, YWHAH, ZFYVE19, ZNF236, ZNF436, ZNF516, ZNF521, ZNF780B, ZPBP

Column: 427_2023_709_MOESM3_ESM.xlsx-ChEA_analysis-Unnamed_25
Genes (257): ABCA10, ABCG1, ABCG2, ACOT11, ACOX2, ACOX3, ACSF3, ACSS2, ACTA1, ADAM2, AHCY, ANK1, ANKRD2, ANKRD49, ANKRD50, APOBEC4, ARHGAP26, ARID1B, ASTN2, ATXN7L1, BAZ1B, BPI, CAST, CAV1, CCDC38, CCDC82, CD93, CDK5RAP1, CDKL3, CEP68, CEP97, CHMP4B, CKM, CLEC5A, CLK3, COBL, COG6, COL22A1, COMMD1, COQ10B, CRH, CROCC, CTTN, CYP26A1, CYP26C1, DACT1, DAPK1, DCC, DEFB119, DGAT1, DHDH, DMRT3, DNAH3, DNTTIP2, DOCK2, DSCAM, EDN3, EHBP1L1, ELF2, ENKUR, ENTPD1, ENTPD7, EPHB4, EPS15, ETV4, EVC2, EYA1, F9, FAM107B, FANCA, FANCB, FBXO10, FBXO31, FBXW11, FCHSD2, FCRL4, FER, FGA, FGFBP3, FMO3, FOXD3, FRMD6, GABRA5, GAK, GDNF, GEMIN7, GPR139, GPRASP2, GPRC5A, GPRC5B, GRHL3, GRIA2, GRID1, HADH, HECA, HIPK2, HMGA2, HPS5, HS3ST4, HSD3B7, HSPE1, IFT80, IFT81, IGF1, IGSF1, IGSF3, IMMP2L, INPP4B, IQCB1, ISG15, ITPR3, KCNK10, KDM6B, KDR, KIF1C, KIF22, KIF27, KIRREL2, KIT, KLF4, KLHDC4, KRT71, LAP3, LATS2, LHFPL3, MAFK, MAP3K1, MAP3K4, MAPK10, MARK2, MED23, MFAP3, MIF4GD, MIIP, MITF, MKKS, MORC1, MRPL52, MT2A, MYBPC1, MYO9A, MYOF, NCOA6, NEK4, NFAM1, NFKBIZ, NINJ1, NIPA2, NOLC1, NOTCH2, NR2F2, NRF1, NRG2, NUDT15, NUMB, NUP133, NUP54, OLIG1, OMA1, OPCML, OPTC, PARVG, PAX2, PAX3, PCDH18, PDE4D, PDE5A, PDILT, PHLDB3, PIK3C3, PJA2, PLAC8L1, PLEKHH1, PPARD, PRKG2, PRMT3, PROM1, PRR11, PSPH, PSTK, PUSL1, RABGAP1L, RABL3, RALGAPA2, RANBP17, RASGEF1B, RBP5, REEP1, RELL1, RELT, RHBDD1, RNASE6, RNF144B, ROBO1, RSPO2, SAE1, SCRIB, SDAD1, SEC63, SEMA3D, SEMA6A, SETBP1, SETMAR, SH2D5, SH3GL2, SLC25A38, SLC35D1, SLC39A8, SLC6A17, SLC9A6, SLCO1A2, SMAD2, SMO, SNAP29, SNCG, SNRPD1, SOCS4, SOX10, SOX6, SOX9, SPATA7, SPINT1, SPTAN1, SPTBN5, SREBF1, SRRM2, STARD5, STARD6, STK11IP, STX7, SYTL1, TAOK1, TAS2R1, TCTN1, TEKT3, TEX14, TH, TNFRSF9, TRIM16, TSTD2, TTC39A, TVP23C, TYK2, UNC93A, URB2, USP45, VDAC1, VRK1, XCR1, XPC, XPO6, YWHAH, ZFYVE19, ZNF516, ZNF521, ZNF555, ZPBP

Column: 427_2023_709_MOESM3_ESM.xlsx-ChEA_analysis-Unnamed_26
Genes (244): ABCA10, ABCA5, ABCG1, ABCG2, ABHD1, ACOT11, ACOT8, ACOX2, ACOX3, ACSS2, ACTA1, ADAM2, AMACR, AMBRA1, ANK1, ANKDD1A, APOBEC4, ARID1B, ARID3B, ASTN1, ASTN2, ATXN7L1, BARD1, BAZ1B, BPI, CACNA1C, CAGE1, CALCB, CAST, CCDC38, CD36, CD48, CD93, CDK5RAP1, CDKL3, CELA1, CENPE, CEP97, CHMP4B, CLK3, COBL, COG6, COMMD1, COQ10B, CSPP1, CTTN, CUL1, CYP26C1, DACT1, DAPK1, DCC, DDC, DGAT1, DHDH, DMRT3, DNAJA1, DNTTIP2, DOCK2, DPEP3, DSCAM, DTD1, EDN3, EEA1, EHBP1L1, ELF2, ENKUR, ENTPD7, EPHB4, EPS15, ETV4, EVC2, FANCB, FBXO10, FBXW10, FBXW11, FCHSD2, FCRL4, FGA, FGFBP3, FN3K, FOXD3, FRMD6, GAK, GDNF, GEMIN7, GNAT3, GNPTAB, GOLGA1, GPR139, GPRC5A, GPRC5B, GPRIN2, GRIA2, GRID1, HADH, HEATR5B, HECA, HMGA2, HPS5, HSD3B7, HSPE1, IFT80, IGSF1, IGSF3, IGSF9B, INPP4B, ITGA9, KCNK10, KDM6B, KIF1C, KIF22, KIF27, KIT, LAP3, LATS2, LHFPL3, LRP1B, LSM3, MAOA, MAP3K1, MAP3K4, MATN2, MBD2, MBP, MED23, METTL22, MGAM, MIF4GD, MITF, MMP16, MRPL11, MRPL52, MYO9A, MYOF, NCAPD3, NCOA6, NFAM1, NID2, NINJ1, NIPA2, NOTCH2, NPAS3, NR2F2, NRG2, NRG4, NTM, NUDT15, NUMB, NUP133, NXPE3, OLIG1, OMA1, OPTC, PAFAH2, PARP12, PAX2, PAX3, PDE4D, PDE5A, PDRG1, PDXDC1, PIK3C3, PLIN3, PML, POLR1E, PPARD, PRKCZ, PRMT3, PRR11, PSPH, PSTK, RABGAP1L, RABL3, RALGAPA2, RBP5, RHBDD1, RIMKLA, RNASE6, ROBO1, SCRIB, SDHAF3, SEC63, SEMA3D, SEMA6A, SETBP1, SETMAR, SH2D5, SH3GL2, SHC4, SKP1, SLC25A38, SLC35D1, SLC39A8, SLC43A1, SLC6A17, SMAD2, SMO, SNAP29, SOX10, SOX6, SOX9, SPATA19, SPATA7, SPINT1, SPTAN1, SREBF1, SRRM2, STARD6, STX7, SUN3, SYNJ2, SYTL1, TAS2R1, TAS2R16, TBC1D9, TBXAS1, TEKT3, TEX14, TOE1, TRIM16, TRIM59, TSTD2, TVP23C, TXNRD2, TYK2, UNC93A, URB2, USP45, VDAC1, VRK1, WASF3, WDR62, WNK2, YWHAH, ZFAT, ZFYVE19, ZNF236, ZNF286A, ZNF436, ZNF516, ZNF521, ZNF555, ZP2, ZPBP
